Gene lists read by software from the paper's tables and supplementary files (Rummagene). Names were converted to human gene symbols, whatever the organism studied; row order is not kept.

Genes (42): CCDC39, CCDC40, CCNO, CFAP298, CFAP300, DNAAF1, DNAAF11, DNAAF19, DNAAF2, DNAAF3, DNAAF4, DNAAF5, DNAAF6, DNAH11, DNAH5, DNAH9, DNAI1, DNAI2, DNAJB13, DNAL1, DRC1, DRC2, DRC4, FOXJ1, GAS2L2, HYDIN, LRRC56, MCIDAS, NEK10, NME8, ODAD1, ODAD2, ODAD3, ODAD4, OFD1, RSPH1, RSPH3, RSPH4A, RSPH9, SPAG1, STK36, ZMYND10
Column: JCMM-25-9028-s003.docx-0-PCD_gene
Caption: proteins essential for cilia motility and helped to reveal the underlying pathogenic mechanisms (Table **S1**)  Table S1  Click here for additional data file

Paper: PMC8435457
